Paper: PMC12721125 (part 7 of 164)
Source: Rummagene, which extracts columns of genes from supplementary tables. Genes are given as human symbols even where the study used another organism, and not in the table's order.

Column: peerj-13-20467-s006.xlsx-c5_go_v2023_2_Hs_symbols-Unnamed_47
Genes (2392): CLDN5, GADD45A, CD86, RBPJ, PPP1R1B, NCAPD3, CASQ1, ARG1, EZR, SNAPC2, EP300, TCEA1, CDK7, SHE, KHSRP, PTH, BHMT2, INTS12, FBXO4, RBM24, TP53, SMARCA5, RIPK1, PIK3C3, BIRC5, MTARC1, C1orf146, CCDC88C, HSPA5, MADD, PXK, KCNC2, ARHGEF11, CCL21, SREBF2, CCNA2, ADGRG2, CA2, HOXD11, ARHGEF7, CYP19A1, RPL6, FOXO3, CDK16, GKN1, MESP1, KDM6B, PRMT7, FLOT2, COL11A1, MAP3K7, PIWIL1, MAP3K5, PDE3A, IFT122, LRP6, ACMSD, CHKA, BMP1, PAX2, B4GALNT1, SOX18, MRPS11, COL5A1, ARF1, TNFAIP6, SMAD2, BRMS1L, KCNE1, FOXO1, ARMC5, METTL13, NBAS, AGTPBP1, IL23A, PCM1, CXCL6, PRKCD, KAT5, SRPRA, CDK20, EDIL3, CCND1, CD8B, CHMP4B, MYRF, DAW1, PRKCI, GSTM1, ENTPD6, GLI3, CCL3L3, NUPR1, RAD18, ANXA2, FOXG1, NCF4, CHRM1, BMPR1B, ATP6V0D1, CYP2C19, CITED1, USP9X, ARGFX, SIRT5, NKX2-1, CX3CL1, LHX3, CYP2E1, AHSG, CBR1, PRTFDC1, CACNA1C, GATA2, CD276, SGO1, MME, IL19, HAMP, FGF1, CAPZA1, CATSPER3, CCR7, ELF3, SESN2, NDUFB6, LIMD1, EEF1A1, FBXW7, GDF5, SLC6A2, ISL1, ENG, CLK4, CCT3, ALDH18A1, IRS1, AQP11, ADCY3, MLLT6, NCK2, IMMP2L, EZH2, WDR43, PPP3CA, ATP2A2, TRAK2, GLIS2, LRBA, ATP5PO, GRP, TIAM1, GOSR2, MNS1, PDE5A, MCTP1, LIN28A, GRIA2, CLDN1, CTSB, CALCR, HHATL, TIMM17A, CADM1, TNFSF4, EIF6, EYA1, HOXA1, MGST2, BLOC1S4, WRN, NDUFA1, LCE1C, ZC3HC1, SLC20A2, ALOX15, TAC4, CACNG3, ATP2A1, GPR37L1, GPAT4, GHSR, DDX39B, CHMP2A, APOC1, PRELID3B, LACTB2, CDC42EP5, CASTOR1, METTL23, EYA2, SCD, CDC42EP4, SLC44A2, PNISR, ANGPT1, ADCYAP1R1, RAB7A, CD1D, LAMP2, AKAP5, RO60, GOLGA2, CCL13, UPP1, SNCA, GGT5, EPOR, MCOLN2, MAPK8IP2, CHSY3, MARVELD2, KIF20A, CCL18, ANGPT2, UPK3A, CDK1, GRIN3A, TRIM8, ATP1A2, DSCAM, BFSP2, MEAF6, APPL1, CFAP70, FLRT3, RB1, WASF2, PICALM, EFHC1, ITPKB, PICK1, HAGH, DPP4, HHAT, TNKS2, KAT2A, CRLF2, EIF3H, CACTIN, B4GALT3, ALKBH7, MMP10, PTCH1, GDNF, KIF17, SERPINB12, ARHGAP33, ANGPT4, CD81, HLA-B, B4GALNT2, TULP1, ACAT2, WIPF3, FIS1, ATG13, ANKLE2, REG3G, CTSS, P2RY1, MYOCD, EPAS1, VSNL1, PTPRC, ERCC1, PGA4, POLR2B, MAP3K13, SEPTIN6, MAPT, GATA6, PRG4, PTGDR2, MED12, PLAG1, NFATC2, ROM1, TRNT1, MFN2, S100A10, CYP27B1, ITPR2, ANO10, AKNA, SSH1, TOPBP1, CSPG4, BBS7, SLIT2, HSD3B7, TAOK3, CDC25C, GLI1, OR11H2, RBM22, TOP2A, ALYREF, SLC51A, AFAP1L2, CDC20B, AQP4, TNFSF11, ALK, FOXJ2, RGS4, KLF2, RAP2B, IL7R, ZP1, ASB14, GTF3C4, LATS1, SPO11, HIPK2, TRH, FURIN, DDIT3, CCNO, EPHA5, EIF4A3, CAPG, ARID1A, CD247, MNAT1, PIK3CG, RALBP1, DHX9, UBA5, TNXB, COL4A1, CLIC1, CFAP157, ATG5, CAP2, ERCC6, KMT2A, KIF11, SEMA4D, SLC25A13, CNOT9, KRT34, RBBP7, COX6B1, PCNA, NHERF1, NEDD4, CSN3, ALG12, H3-3A, INSIG1, PHLDB2, RARRES2, CCDC117, CA4, IL33, FZD9, CIB2, NUP133, DEGS1, GALK1, USP14, PLA2G3, POU4F3, STARD5, TIFAB, DCPS, C1QTNF1, HBG2, GRIN2B, HAS3, YBX3, MARS1, TLR9, CD22, PDGFRA, GRIN2A, ADGRG1, DSP, KRTAP1-5, ZDHHC2, NDUFC2, CYP2D6, RAB3A, BMPR2, TNIP3, CCR2, ASIC2, RHOC, CDKN1A, AZIN1, RAPGEF3, GAS6, SCIN, UCHL5, DMTN, AMHR2, TENM2, DNMT3L, CATIP, NOD2, EBF2, GOLGA6D, XKR7, TUB, DDX10, PUF60, S100A3, MRPL20, MAPK7, PPIL1, GSTM2, PAX8, FMO4, ANAPC13, LRRC19, SCTR, FRS2, CRIM1, KCNE4, BCL2L11, HMGA2, NFS1, MUL1, CDC27, VPS8, ST8SIA2, SLC45A2, SYT15, WDR47, HLA-DOA, FGFR1, ACSL5, CHMP3, SNX12, RETN, PROCA1, CEP131, ARHGAP21, ANKRD1, N4BP1, KLF10, RAD21, MDK, ATP6V0A1, MIMS2, CDC6, SHLD3, NAT10, UBQLN4, CEACAM20, RMP64, BCL6, CHRM2, NOX5, CATSPERZ, LCAT, WNT5A, BIN1, GNLY, DCBLD2, AGXT2, HAVCR2, EMILIN1, HECW2, SHISA6, TTLL5, MAF, ITGA2, MCRIP1, ADAMTS3, DGKB, NDUFA10, CD3G, SHH, RAD51AP1, ATP2B3, SCYL1, ANKRD23, NDUFAB1, RIPK3, DRD1, TNKS, NFATC1, DAZ4, PRND, CRB2, NUP214, MYO1H, GABRB2, KRT16, FHDC1, PSMC6, CLPB, HSPA8, MTMR12, CHRNB2, RC3H1, HSD3B1, RANBP2, ST3GAL1, IFNG, CLEC4D, LCE1D, CCDC38, CELF5, PTGES, WNK1, CPSF7, CXCL8, PTRH1, DNAI2, SLC43A2, CALR, FGF4, FECH, AKAP13, CYP4A22, VWC2L, CNST, ERI1, HLA-A, GRIN1, MAP3K11, CTPS1, PIGT, DPF3, JCAD, MAPK9, NANOGP8, FBXO2, PNLDC1, NPC2, CARNS1, CFB, TRAF3IP2, NUP62, IL4, SMPD1, MEP1A, STRA6, ENDOU, TPR, KLHL18, DDRGK1, FLNA, PIK3R3, ITPKA, ITGAV, CLSPN, WWTR1, ARG2, OGT, HOXA11, ATXN7L3, ACIN1, SOX6, GNRH1, NES, NUDT21, AP2A1, POFUT3, PGRMC2, RAB25, BMP6, POLR2K, ALS2CL, TBX20, CAPN2, HBEGF, CYP26A1, CCR1, EOMES, SUN2, BET1, PHF8, STON2, RAB22A, LTA, TAF10, TBX3, ETS2, SLC5A3, ARHGAP45, SLC25A12, FKBP4, SCN8A, GNB1, PELI1, NCOA3, NLRP3, BRCA1, CALM3, NEFL, TRDMT1, MKS1, PER2, KLF4, KITLG, ELMO2, B3GNT5, GCM2, FGFR4, CINP, MAPK3, TMED10, CDC25A, PDIA3, VTI1A, IL12RB1, PSME1, DDX21, TGFBR1, APOA4, CYCS, OTX1, NTMT1, CMA1, RPA2, CLDN10, SMYD3, COL17A1, ATF4, PREPL, IL40, PTGR3, HLA-E, POLR2L, PDC, CDKL5, CYP4A11, GNGT1, RALGAPA1, F2R, LEPR, ERCC8, MYOC, FOXE3, TNNT3, MSH3, IL17A, PEX5, IL2, WWP2, IFNA2, ACP7, PKD2, KIF24, DERL1, PSME2, PTGIS, MT-CYB, HGF, ARFGEF1, YWHAZ, PLXND1, MRTFB, BCAN, ATP6V1D, RPS28, KIF3A, CAB39, CFLAR, PC, RUNX1, LRFN2, RPE65, DAPP1, GALNT4, CRIPTO, USP39, CFHR5, SLC28A2, LFNG, ZDHHC20, COMP, FES, BRK1, CDC42, ANK1, FHL5, INTS9, KIF5B, ITGB7, DUOXA1, SYNE2, EIF5A, GIGYF2, TREX1, ETFA, STPG1, DDX11, AHSA1, GNE, TAS2R13, TOMM40, NMB, CDC42SE2, TAF7L, FADD, ACSF2, H1-0, RIOK1, STAMBP, DUSP10, MOAP1, TXN2, DLX1, TRAF5, ANO6, RYR2, MAP6, AQP1, CXCL10, ATRIP, PML, NR1H4, ELAVL4, PBRM1, MYH8, IQGAP1, TRPM2, HDGFL3, RPL3, MMRN2, ANAPC7, DPF2, CITED2, BCL2L14, TCAP, ARHGAP4, CASP3, PARP1, SEC16B, IL24, HSPD1, SETD2, EIF3B, NCR3LG1, ILK, UBE3A, TLR4, NKX3-1, PRF1, BOK, SH3BP5L, MAP2K5, UBL4A, RXRB, VPS16, SMAD3, PUM2, ASB15, ATOH1, TUBB4A, AKR1C4, EGR3, YWHAE, CACNB4, CENPE, NAV1, ULK3, PAM, ATXN2, CAMK2N1, H3-3B, CDIP1, FGR, MERTK, PHB2, DSEL, ANKRD6, HSD17B8, SCIMP, CEBPA, MRPL46, MAD2L1, SVBP, SLC35D2, MYO1D, EDN1, CDH7, RAB5A, BAG5, BCL2L1, FLOT1, GJA1, NOMO3, IGF1R, RRM2, CENPK, APC2, PLAU, PLXNA4, CD274, BCR, CD36, SORD, DCANP1, CRCP, CHCHD10, SLC6A3, EIF5, SLF1, SOX9, ENTR1, PITHD1, G6PD, DNAI3, DHX58, OCSTAMP, SLC38A7, PFKFB1, IKBKE, DCX, BHLHA15, RAB8B, ADRB2, PHB1, FOXA1, EIF4E, FOXJ1, TMEM150B, ANK3, DLL1, HEXA, THUMPD3, VAMP7, FERMT1, ATF5, SLC18A3, TPPP, TNC, CD28, DICER1, CHD7, APCS, NDRG1, ITGB3, AURKB, IMPACT, MSL3, SPRY2, PRKAA2, CHRNB3, SEC24A, KLHL15, CIB1, USF2, ATP1B2, BCL2, COX8A, MEIG1, ALOXE3, HNF1B, GLB1, CD80, RASGRP4, OPRK1, SLAMF1, CEP120, NF2, CREBBP, SLC15A4, C9orf72, CLEC4G, EML2, CAT, EPHB2, GRIN2D, FGD2, AGO2, CAPN6, CD96, IFNA6, CARHSP1, COLEC11, STYX, MMAB, IL6ST, DBI, PLA2G4F, CALR3, GGA3, FOXS1, PIP4K2C, OXTR, RAC1, PPM1B, NPRL3, NUF2, MGP, CCNE1, CLASP2, SHANK1, IL10, DLX2, GPNMB, AXL, PTPN1, FOXA2, SLC9A1, WLS, AP1G1, PGR, CCAR2, NUDT12, HTATIP2, MAPKAP1, KHK, CACNG6, NCBP2, FAIM2, ARHGAP42, WRNIP1, COX4I2, ENO2, SYMPK, EGFR, PPP2CA, MRPL53, ATP2B1, NOS2, BCL7A, METTL16, CAND1, ISLR2, ANKRD49, RGMB, LRP1, ENPP2, NODAL, AP3B1, NTRK1, DCTN6, ARHGAP23, TULP3, WNT10B, STX6, ASAP3, SLC18A2, MIB1, LDLRAP1, OSBPL6, PALD1, DENND6A, STPG4, ENPP3, BLVRB, ATP7A, KPNB1, CDK5RAP3, UGP2, GPM6A, TNF, COPS2, CDK5, FTCDNL1, TESMIN, ATP6V1A, GTF2F1, MAPK15, CFAP69, AMBN, SLITRK6, FGA, HAT1, ARNT, HCRT, PYGL, TRPV1, HAUS2, PTGR2, ARPC1B, CHODL, CPAP, OAS2, ANXA1, DTNA, FOS, RRAS2, IL27, DNAJC7, DYNC2I1, CRADD, HMGB2, FHIP1B, PINX1, SLC7A11, ELAC2, NBN, UBE2J2, MBD3, ARID4A, SASH3, MCM4, ATP13A4, H4C5, CC2D1B, EPHB4, HAS1, KDM1A, BMP4, KDELR2, CTDP1, YES1, ASCL5, NPR3, SH3RF1, GAL, RIF1, UBE2G2, NDUFA2, B3GNT2, ESPNL, TAS2R7, SLC23A1, GOLGA6B, CCDC62, HMGN1, IL6, CADM4, CRTC3, IQSEC2, IRS2, CLASP1, HLA-G, RORA, HCN2, AKAP12, BAZ2A, ATF7, DERL3, CPT1C, GPM6B, HMCN1, PLG, SPG11, GBA2, CBL, ARHGAP24, CUBN, B3GAT2, SHARPIN, ANP32B, TSPO2, GATA4, JAK1, PLAT, CASQ2, TERT, CHRM5, EIF2AK3, IDE, TNFRSF11A, SRC, BCKDK, KIF22, MAP3K10, CHMP4C, XRCC3, DDR2, FGFR2, ATP7B, FBXO31, STX18, SLC39A13, TSC22D3, DUSP8, CUL7, CASP2, PDGFB, SHROOM2, COL5A2, CCL28, PRKD2, CTHRC1, EPS8L3, PROK2, MT1G, EXOSC3, AWAT2, ETFB, TAF11L4, RPL5, CTH, BTBD18, LGALS9C, SNPH, BOD1L1, LAMP1, CCL17, ATF1, PIAS2, TMC1, MUSK, SLC7A2, IRX3, GLMN, C1QTNF12, TGFB3, TIMP3, RAE1, MAN1A2, GRB10, GPR55, OS9, KCNMB4, GREM1, PMAIP1, NCK1, CRACD, SLC25A24, CCNT2, STAR, PTGES3, PRPH2, CHUK, DUSP19, COL4A4, ARAP1, CDH1, SHISA9, GAR1, VCAM1, HSP90AA1, KCNJ8, ATP6V1G1, SRSF6, ATXN3, CSNK2A1, TYRP1, CAMK2D, OTUD3, USP8, PRKCZ, CAV3, RECQL5, ORMDL2, MKKS, LALBA, SOD2, PIK3AP1, EPHX2, MED7, TRIM28, OR10J5, XDH, MEI4, TTLL1, NUMA1, TLR6, FGF19, HACD2, AKT1, PPP1CC, TLK2, DRAXIN, PTK2, CRH, SYT2, DCAF12L1, AURKA, NSUN6, GRIK4, FBLL1, CUX2, SYT13, VSIG4, XRCC1, ERN2, STIL, SYT12, FOXN3, SLC25A25, OR10J1, PTK7, MYC, MAP1B, SCCPDH, CCL26, SLC5A5, DUSP1, UCK1, WIPI1, PAFAH1B1, B9D1, KIF3B, SLC4A7, CXCL9, CSF2RB, DDX4, SIL1, CPNE6, BECN1, REST, MTA1, EXOSC9, CFDP1, POLQ, ATIC, HLTF, ATP6V1E1, IVNS1ABP, LPAR1, IL15RA, SLC25A22, TRPM4, RDH16, VDAC1, GDF10, CELA2A, ARF4, CYLD, BAIAP2, PTPRO, BTNL8, TMEM14A, CAMK2N2, SCRT2, PPIF, RPL23A, ANKZF1, UNC119, HLA-DRA, EEF1AKMT1, RAP1B, PRKN, QSOX2, LGALS9, QTGAL, KCNA5, SLC46A2, DYNLT2B, PTPRD, ATP5MG, MSTN, FFAR2, TEAD1, MTCH1, ZEB1, BNIP3, PRSS3, FRZB, MTPN, RPS7, APPBP2, ATG9A, PDPK1, KCNH1, CACNA1G, SIRT1, FKBP1B, IFNLR1, RIPK2, APLNR, IQGAP3, FZR1, ATP11A, SLC35B1, EXD2, RORB, ASB3, ZPR1, FCGR2B, SESN3, CASP8, CHAC1, BIRC2, LMAN1, CFAP221, BRSK1, SLC8B1, CFAP410, KIF25, GPS1, SLC22A5, PLA2G1B, BMS1, CLIC2, CYB5R4, FCGR1A, CTNND1, ITGB1, TERB1, UNC5C, DUOX1, NMNAT3, LSM6, SULF1, COX4I1, IFI16, GRB2, EIF2B4, MSH2, SLC35B3, SEMA4F, TDRD5, CFAP65, LOXL2, CALM1, CXCL12, DLG1, CERS5, TAS2R14, ARMCX1, KCNA4, FGG, SPN, HLA-DPB1, DLST, ADIPOQ, NCKAP1L, IL18, BMPR1A, AKT3, MFHAS1, CACNA1D, EML3, CYP2C9, IKBKB, PARP16, ATP9B, TGFB2, ATG16L1, ATG14, HOXD3, ADRA2B, EPC1, MT-ATP6, ACSM3, ATOX1, ADIPOR1, OTULINL, PTPN12, CDC42BPA, TDO2, DDX5, UBE2C, NEIL1, HMGA1, TRMT10C, CLEC7A, BCL2L2, NUP93, GBP7, C12orf57, PTPN2, ZAP70, SKI, OCLN, PIK3CA, DNAJA2, PDCD6, CLEC18C, AIPL1, SAG, LYPD1, DUSP3, AGTR1, CD40LG, GRINA, BABAM2, CRTAM, PSMG2, G6PC1, PRDM1, GPHRA, IGF2, NOTCH1, SLC8A3, ATP1A3, SLC6A1, SFXN3, GFI1, GUSB, CAMK4, KCNJ16, PLCB1, BAD, PRPS1, ALDH6A1, CHMP4A, RARG, GEMIN2, MED18, RUFY4, IL1B, LYN, NFKBIZ, GCGR, RAB1B, LNX1, RUVBL2, PEAK1, NETO1, RAB23, NCDN, PTPN6, IL12A, TMEM108, MAML1, G0S2, GABRQ, LGR4, CDK6, ASPN, NFIA, BBS9, CHMP1B, GLI2, NDUFAF5, NOG, TRIM71, ANXA11, CHD2, MLEC, LIPG, PXDNL, MORC3, ARHGAP32, IDO1, ANKRD24, PCK2, PANX1, HSPB1, ANG, KPNA1, CBY1, CCNY, FAM89B, SCAP, LRRK2, PAPSS2, STX3, S1PR1, DDX49, CRACR2A, MX1, PPT1, FBXO17, HNRNPU, IFNA8, EDNRB, CARTPT, EDAR, MYO1A, DMRTA2, LIPF, PEX7, ITGA5, CLCNKA, VMP1, HSPA1A, BMP5, DAB2IP, RNASE2, ZBTB7A, MYOD1, PPP1R15B, HIPK1, EGF, NEBL, EXT1, IFNB1, KIT, HTR1B, SPTBN4, CPNE2, NUDT16, SFRP2, LHCGR, H1-1, LAMB3, KCNE3, ATG7, PINK1, MAP3K3, WNT1, SLC16A10, BCAM, PDCD6IP, ARF5, AK3, MCRS1, CX3CR1, ASB6, ASPSCR1, CR1, ATP5ME, SAXO6, HERPUD1, TESK1, PRDM7, SMAD4, SNAI1, RCC1, CRK, DIS3L2, HDAC4, N4BP2, ST13, PLEC, ZC3H7B, BAX, SYT11, C1S, FBXL15, SERPINF2, FOXRED2, GJB6, CAMK1D, ADGRG6, PSEN1, NCAPH, AK4, COX7A2L, LMO4, ATP2B4, TRDN, MGAT2, IFNA7, SIK1, BPTF, INHBA, ATP5F1B, PRPF19, TPI1, NEDD4L, ARL5B, CAV1, BLOC1S6, PDK1, XCL1, DNAJB6, CYP39A1, CLDN8, CDHR1, H2BC21, ADORA1, GRID2, SMAD7, TRIM46, APOE, CD38, SETDB1, CYTH3, KRT14, SLC39A14, SLC25A2, SNRPF, CDKN2D, PNO1, AIFM1, ARL2BP, C3, LEO1, CXCR6, HSPA4, ATAT1, SLC4A10, NF1, PKN1, FGF8, ALG6, STX4, CD34, CRB3, AKAP6, CEBPE, ATAD3A, DNAH11, PWWP2B, HDAC3, FHL1, CD3E, BCS1L, SIRT7, TPM1, PIKFYVE, ACOX3, PIK3CB, LHX1, DVL1, HIF1A, PIK3C2A, SACK1D, RBM42, SCN1B, LAMTOR1, GPC6, HECTD1, EGR2, CDH12, BUB1, COPS5, LIMK1, HYAL2, HTRA2, GABRA4, STK11, CCND3, DHDDS, MSN, ROBO4, PBX1, DNM2, GPRC6A, NDEL1, ITGA8, HADH, EME1, ARPIN, LYVE1, HCN4, AGBL1, OPN5, ALDH2, SLK, SPATA22, DHX16, PDE4D, AGTRAP, ZBTB7B, ABCF2, INSL3, ZNF800, LHFPL5, KANK2, LHX5, HPRT1, HSPA2, LGALS9B, GLUL, GPT2, CABP1, HMGXB4, ENPP4, COMMD7, RIGI, MRPL2, ELOVL5, HS3ST6, APRT, NAA60, UCN, VPS35, BMP2, PDLIM3, NCBP3, RAB11FIP3, BST2, FOXD1, SAMTOR, RBM5, OR10A3, NRAS, RAB3IP, EXOSC10, HEY1, BRIP1, CCNG2, TMX2, FBXO5, ADRA2A, ADAMTSL2, PRLR, SETMAR, SLC38A5, BAIAP3, GOLGA3, FZD1, VPS11, GRIA1, ACSM6, NECAB2, CRHR1, AP1B1, NLRP5, CBX8, HYAL1, H4C16, DKKL1, HNRNPD, UBE2E2, CD177, DNER, SNRNP35, RGCC, EXOSC7, CDC42EP1, PPARG, GMPS, DNAAF19, NGFR, EIF2B3, TET1, ADCY8, RELL1, PPP4R4, ATP13A3, CASP9, CCDC78, MEF2C, TFPI, DDX20, FBXO45, DPP6, PAXIP1, ARAF, GPER1, TCEA2, TSPO, ETFBKMT, CEMIP, CCL3L1, SULT2B1, DAB2, FZD2, TNFRSF1B, KCNIP4, FOXJ3, KRT71, STRA8, TLR3, SELL, STRIT1, AOC2, GKAP1, IDH1, GABARAP, DNM3, SOD1, NDUFV1, BUB1B, ACADSB, RNF4, SCLY, IFNAR2, DNMT3B, TEX14, CACNA1S, EGFL7, PPARD, SRSF10, DHFR, IL21R, HOXA13, JAK2, CD19, PKIB, ATG2A, TBX1, NCOR2, BACH1, CAMK2B, CTNNB1, EREG, INPP5K, PGC, CR1L, RAB13, CHRND, CTSH, ASF1A, ASB12, BAK1, BTN2A2, FUT6, FIG4, ARC, H2BC10, CFAP47, TAP2, FLT4, MTMR14, EPRS1, AKAP11, CD74, KCNJ3, SPTBN5, TRIM26, DNAJB7, CNEP1R1, KMO, BRF1, IRF7, BORCS6, PRKACA, RNASEH2B, CUL3, DHX30, KRT2, AURKC, HSPA9, HAP1, ELOB, PIP, GAL3ST1, DNM1, DNAJC11, CPEB3, CHRM3, BICD1, STIMATE, VPS4A, TAS2R9, ANAPC11, RARA, ATP13A2, ARID1B, NIPSNAP1, GPR171, GPR52, NAIP, INSIG2, NCOR1, PRKCE, CNN2, BRI3BP, BGLAP, DAPK3, SYK, HNRNPA1, THBS3, CST4, NDUFA12, SCN1A, ARL2, DNAH1, ATP5F1A, KCNJ1, AIMP1, ADGRV1, RTL10, LUZP4, IFNA1, ERBB4, MAPRE1, FIGNL1, RFT1, RAB38, LTF, AVIL, PPIP5K1, GPRASP3, PIGN, PSMB8, CHI3L1, AP2S1, MIF, CIDEB, SLC8A1, MANBA, ADGRL2, LIG4, HLA-F, KCNG2, F2, CC2D2B, PLS1, OSGEPL1, AURKAIP1, GBP5, AZU1, HSPA1B, ANKRD54, TGFBR3, HDAC5, RAPSN, TPX2, EPGN, CABP4, AJUBA, CSTB, CD300A, INPP5F, ANXA3, CUL2, NCF1, PLA2G4A, CCL25, CASR, MRPL50, PRPF40B, KDM3B, EIPR1, DLG4, GOT2, BMI1, ORM2, SPRY1, PEX26, FBXW11, HK2, CYP1B1, HTR2B, KCNH2, C5AR1, ALPP, ATP8B1, PDPN, KDR, B4GALT5, MITF, DHCR24, ZFP36L1, PPIA, CNOT11, HRC, TACR2, CELF4, AKAP4, ATP5IF1, DEFB114, NRARP, SLC52A1, GALNTL5, CCDC61, PARN, CELF1, SMYD2, PIBF1, UNC93B1, VASH1, SNX33, EFR3A, DENND10, KIF5A, MLST8, SLC17A3, DECR2, ENSA, SCARB2, ARRB1, CSGALNACT1, CLCA2, NDUFS3, VDR, NRTN, H3C11, DYNC1I1, LRAT, HTR2A, RDX, RAD1, LYAR, TAOK1, F8A1, H2BC9, CCL8, TIGAR, DGKI, COQ3, AKT2, STOM, CFL2, FZD6, IL34, COL4A2, PHLPP2, PDZD11, ZC4H2, SRPK2, TAF7, CLIP3, SVIL, GDF15, SLC7A9, LRP2, NHEJ1, SEMA3F, HUS1B, PPBP, PON1, PLA2G10, HCK, FGF10, HNRNPH2, TAFA3, GHRL, NAGA, GALNT18, GPR174, HEXIM1, BMAL1, HNRNPC, SRRM4, CHFR, EFCAB7, GAST, CTDSPL2, RAB11FIP2, FBXO7, NPBWR1, SCEL, C8A, ARFIP2, IRX2, NFKB1, FXYD1, MRPL30, DCLRE1C, TRPV4, GPX1, TBK1, LPL, AHI1, CDK15, RHOA, HACD3, APP, LEF1, METTL22, TLR2, MED20, CKLF, JPH3, LSM14A, EHD1, CXCL13, RALB, RELA, THOC1, TOR1AIP1, WHRN, DHRS3, SMPD4, APOD, RFC3, BASP1, EPM2A, SLC16A5, SGIP1, EIF2S2, CHAT, TBX2, SOCS5, CCNB2, BTK, DBH, EPB42, ARID2, DMRT1, NR4A3, MYOZ1, CSK, GNRHR, ARHGEF2, EPO, APOH, AKIRIN2, WNT9B, VEGFA, DGKD, SERPINB4, DCN, IL18R1, THY1, GLRB, RTP1, RNF2, METTL3, RP1, DAZAP2, ANXA5, XKR6, PCARE, PLEKHA8, SUCLA2, DNAJB2, FXR1, GSK3B, PTPRA, CACNA2D3, FAS, IL5, PPP1R15A, EPS15, ADRA1D, TESC, SGPL1, GSPT1, SCN2A, DRC2, CEP44, FBXO6, CXCL11, CLIC4, HCLS1, NEDD9, SLPI, ARSG, H2BC11, JPH2, APELA, ORAI1, CES1, CACNA1F, CACNA1B, GLE1, RAD54B, CYGB, IFNA21, SLC7A3, CNTD1, TNFSF13B, IL33R, ATF3, NKX6-1, DNAAF1, CLNS1A, NDST2, EXOC6B, SDC4, PHKB, OVOL2, NAPEPLD, LAIR1, TNFAIP3, SCARB1, SENP3, SATB2, IL27RA, ALDH1L2, FABP1, HDAC6, TGFB1, ASIC4, DEFA3, BAMBI, RTN1, JMJD8, ITGAM, BCAP31, IL1A, MDC1, EPHA4, LILRB2, CHD4, C5, PPP4R2, PRKCH, GPIHBP1, ATP6AP2, HPX, AVP, SHANK3, FBL, MIER1, DDX3X, INSM1, RPS15A, CHMP6, AR, YAP1, CASK, CAPRIN1, BIN3, KDM4A, CD164, ATN1, ENTPD7, ASAH2, HFE, C2CD5, CLU, TFRC, NEUROD1, CCN3, AGT, TANC1, CD14, BANK1, TCF21, F2RL1, CELF3, SLC4A1, RAD9A, HDGFL2, HS3ST3A1, IFITM5, CDC14B, ZFPM1, P2RX1, EXOC2, RAB9A, GABRB3, SS18, HMX3, NNAT, SLC6A9, NDUFS8, ZBP1, OPALIN, CCL19, TACR1, SLC22A6, GATA5, CCDC6, CYP26C1, EPS8, PPP3CB, MIEF2, MDM2, CATSPER4, AVPR1B, CYP11B1, ERFE, ALDH1A1, PNPLA8, AOAH, ARHGAP44, SMARCA4, SAV1, BEST1, TSG101, CALM2, SLC75A1, RAB31, COL16A1, NID2, XG, ATP8A2, TECPR1, SLX1B, GIPC1, KIAA0319, ACTN3, CSNK1G2, CD47, SPG7, RAF1, CAVIN4, MTHFD1, SYT5, NPLOC4, FOXL1, SLC12A8, MSR1, ITPK1, UNC5D, ERLIN2, PRKDC, SNX30, EGLN2, CST7, NPC1, HES5, EPX, ARRB2, CD160, MTUS2, ROCK2, CLDN2, BAIAP2L2, NCOA6, GRN, ARHGAP27, ERN1, LEP, KAT2B, NHLRC1, RBKS, COL28A1, ALDH1A3, GNG2, SERPINB9, FGF9, MLLT11, COQ7, PAK4, CREB1, BATF, CD209, SPARCL1, GALNT2, CRX, CDCA8, ATG3, SLC25A6, CSF1R, ESPL1, THRB, ISCU, GATA3, EFNB1, CNR1, AVPR2, NLGN4X, RANGRF, HTR1E, EFNA5, SYT10, MAD2L2, SLC6A20, MYZAP, PDHB, HOXB3, NRG1, CNTN4, SLC5A6, B4GALT1, GPR155, HIP1, TOMM40L, TFAP2A, MSX1, AKIP1, CHEK1, MAGEA2, PRDM9, ALOX12, ACSS2, TMEM14C, GRSF1, MYLK2, BMP7, FGB, DEFB1, AIF1, PTK2B, CSRNP3, ALKAL2, USP15, FMR1, CDC42EP2, PAK1, RPL36, MMP19, POU4F2, PKP2, COL3A1, FITM1, ATP6V1H, HLA-DRB1, IL1RAP, IGF1, TREM2, CADPS, MAP2, BTRC, NOTCH2, ANKS1A, COPB1, LRGUK, ANGPTL3, ADCY4, DENND1A, MECP2, SORBS1, KRT19, EMP2, VDAC2, DUS4L, ACER1, CEACAM1, PARD3, GABRA1, ANTKMT, CSNK2A2, HACD4, EXOSC6, EPHA2, PSMB1, F7, UTP23, BTG1, USP11, AZIN2, RPTOR, OR5AU1, NFYC, CARD9, HAND2, ALPK2, CENPS, CHD8, PI4K2A, FKBP6, ECT2, TIMM23, ATP5F1D, CGA, CCL16, GMNN, LPCAT3, TYK2, KRT7, ELSPBP1, GCN1, ACSM4
